Paper: PMC10295728
Source: Rummagene, which extracts columns of genes from supplementary tables. Genes are given as human symbols even where the study used another organism, and not in the table's order.

Column: animals-13-01897.pdf-3-Unnamed_1; animals-13-01897.pdf-3-Unnamed_3; animals-13-01897.pdf-3-Unnamed_5; animals-13-01897.pdf-3-Unnamed_7
Genes (15): ARF1 PPIA HPRT1 PPIB EIF3M B2M SDHA EIF3K ACTB HMBS POP4 MORF4L1 HNRNPL GAPDH YWHAZ
